Paper: PMC10072051
Gene lists read by software from the paper's tables and supplementary files (Rummagene). Names were converted to human gene symbols, whatever the organism studied; row order is not kept.

Column: 41419_2023_Article_5736.nxml--Unnamed_1
Caption: explored. Recently, lactate accumulation, a tumor micorenvironment condition of solid tumors, also directly regulates METTL**3**  The roles of m6A regulators in GI cancers as revealed using genetically engineered mouse modelsRegulatorGenetic editing in cancer cellsMETTL3FTOYTHDF1Genetic editing in stroma cellsMETTL14YTHDF2
Genes (5): ALKBH5 IGF2BP1 METTL14 METTL3 YTHDF1

Column: 41419_2023_Article_5736.nxml--m
Genes (5): FTO METTL14 METTL3 YTHDF1 YTHDF2
